Source: Rummagene, which extracts columns of genes from supplementary tables. Genes are given as human symbols even where the study used another organism, and not in the table's order.

Genes (7): ALOX12B BLM MET NF1 PLCG2 TET2 TP53
Column: acr-09-24-118.nxml-Table_1-Gene

Paper: PMC11761320
